Paper: PMC9744761
Source: Rummagene, which extracts columns of genes from supplementary tables. Genes are given as human symbols even where the study used another organism, and not in the table's order.

Column: DataSheet3.xls-Sheet3_Proteomic_data-Gene_Name
Caption: Click here for additional data file
Genes (252): PCYOX1 C4B ANTXR2 ANPEP PRG2 C1QB KLKB1 EFEMP1 CFP KRT9 ADIPOQ PRDX6 SERPINF1 PVR C6 SERPINA4 AFM C3 COLEC11 CNDP1 SH3GL3 S100A9 APOH SAA4 MGP NAGLU HBB VTN TTR APOC2 DPP4 F13A1 C5 C4BPA PRAP1 SOD3 SERPINA5 HSPG2 F5 MMRN2 SELENOP FGA FN1 ATRN ITIH2 ITIH4 APOC1 PGLYRP2 APOA1 KRT2 JCHAIN ACTB BCHE SERPINA6 COMP MASP2 APOE C8A HABP2 PROC FCN3 C1QA F13B CLEC3B ORM2 PTPRG GP1BA ICAM1 PF4 KRT6A TFRC C8B CD5L HRG ABI3BP ITIH1 APOC4 AZGP1 DSG2 IGFALS C4A MAN1A1 CP PON3 SHBG MST1 PROZ B2M INHBC CD163 APOA2 HPX APMAP CFHR2 CFL1 LCAT THBS1 APOB FETUB KRT5 CLU HLA-A NPC2 AOC3 ALDOB F10 C1QC PCSK9 AHSG C9 CD109 SERPINA1 FCGR3A CFHR4 APCS S100A8 APOL1 CHL1 PLG SERPINA11 RBP4 SFTPB IGF1 KRT14 SERPINA3 VCAM1 IGFBP2 CPN1 CDH13 MAN2A1 SERPINA7 C7 MASP1 C4BPB ECM1 CFB CRISP3 PLTP SERPINA10 A2M CFHR5 F12 MINPP1 KNG1 HP ACE AGT ADAMTS13 ROBO4 PI16 TF PFN1 CPB2 FBLN1 NCAM1 PON1 CD44 PRG4 VNN1 KRT1 RBM25 SPP2 IL1RAP CPN2 GPLD1 APOM ICAM2 SPARCL1 HPR VWF LRG1 CRP HGFAC PLXDC2 CA1 TNXB FCN2 LOC102724971 APOC3 MBL2 BTD ITIH3 GC APOA4 SELL LUM IGF2 CFI PRDX2 F2 TGFBI PTGDS ORM1 FGB HSP90B1 CD14 HBD IGFBP6 KRT10 PIGR HBG1 VASN HSPA5 TPI1 IGFBP3 C1RL VCL DBH CDH5 AQR FGG REG1A CAMP APOF GPX3 APOD SERPINC1 FCGBP LCP1 CDH1 SERPIND1 SAA1 ALB CFH F7 APOA5 LPA SAA2 CA2 F9 MVB12B C2 IGLL5 SERPINF2 PZP COLEC10 AMBP OLFM1 IGLL1 C1R PROS1 GSN C8G C1S F11 MCAM A1BG SERPING1 LBP HBA1 LGALS3BP CFHR1

Column: DataSheet3.xls-Sheet5_Differential_gene_list-Unnamed_0; DataSheet3.xls-Sheet8_summary_of_DGs_DP-Differential_genes
Caption: Click here for additional data file
Genes (263): PWP2 DOC2B SHANK1 IL18RAP LAMB3 NID1 RUFY4 TAS2R3 SLC22A16 CYP2S1 SNAI1 CA1 CASQ1 CD300E SLC7A8 PDGFA MCEMP1 UNC5B RAB13 RCAN2 CPLX2 GJA3 MYCL UNC13A SLC25A6 SLC1A7 SLC16A2 SMN2 HAVCR2 TDRD1 HOXA1 TRPM2 SASH1 ORM2 LOC105370092 ORM1 KIR3DL2 LY6G6C OTOF PTCRA PLA2G7 ZG16B SEMA6B SDC4 CXCL3 XKRX GRAPL MTMR11 SEC14L5 LDHD RUNDC3B CDR2L EDA NBPF4 LAMB2 UPK3A ADAMTS1 DGKK LRRN3 TNFRSF21 CXXC4 NR4A2 LAD1 SFRP5 CD36 TNR CPVL KIR2DS4 COL23A1 SIGLEC1 PTGS2 COXFA4L3 COPZ2 LCN8 MROH7 SLC7A3 KCNS1 CD69 AKR1C3 SLC46A2 TMEM150B PCDH1 CNTNAP2 LGALS9B TBC1D3F BEX1 PDE6G TXNRD3 RASSF4 TUSC3 CSF1 ITGA1 EGR2 CNR2 ARHGEF10L FOS VASH1 CXCL9 FBXL22 DES SYN2 H3-7 SDSL HP HRK PCDHGA10 AKR1C2 WNK2 LAP3 KCNMB1 COL13A1 PRCD EVPL NRG1 PROS1 NRXN2 TRPV5 SLC16A14 PRTN3 ARG1 TRIM45 NT5E FERMT1 OSM BMP2 FLVCR2 CCL3L3 BIRC7 GAL3ST1 KIR2DL3 IGFBP3 PTPN20 RIN2 TMEM51 LRMDA SNRPN ZNF233 STPG4 ZNF66 BTG2 CLU G0S2 CENPW CCL2 TCN1 ASGR2 GREM2 KIFC3 CDHR5 MYO5B LEP IGFBP7 SYTL4 FIGN SLC1A3 PTGIR ABCB4 CFB ALDH1A1 ZNF229 ANKUB1 NOMO3 TDRD12 UGGT2 MXRA8 GASK1B AMH ZSCAN23 L3MBTL4 S100A12 STK32B CLIC6 ATP8A2 EGR1 STEAP3 RAPGEF3 RETN ASGR1 RNASE1 LOC102723750 FCGBP PAX8 SULT1A2 PTGDS SELENBP1 WWTR1 LGALS2 OLFM4 NRN1 ZNF208 CD177 CD248 SORCS2 CCDC148 NKAPL SIRAL2 PTPRK RAB6B ALOX15B STAB1 ARHGEF10 LGSN KCNK13 SPATA1 ARRDC4 KIRREL2 GAS2L1 CD83 LINGO2 TCN2 ISL2 PDGFRB P2RY14 CYBRD1 CLEC4D ADISSP ZNF765-ZNF761 TWIST2 FBLN2 ZNF610 CERCAM PRSS57 RNASE4 NPTX1 SH3PXD2B TTC36 CXCL8 ARK2C TBC1D8B HBEGF LRP3 SPINK2 MAJIN OAF CD151 ABO CD300C PRUNE2 MEST ID1 SLX1B RNF182 CATSPER1 NRCAM TBC1D3C FXYD6 NHSL1 FEZ1 WNT3 RNF222 CTSL TBC1D7 MLC1 ARSJ ZNF135 GRIK4 PRRG1 MGST1 ROBO1 XKR3 BEGAIN MRAS CD1E

Column: DataSheet3.xls-Sheet6Differential_peotein_list-Gene_Name; DataSheet3.xls-Sheet8_summary_of_DGs_DP-Differential_proteins
Caption: Click here for additional data file
Genes (37): APMAP EFEMP1 SERPINA11 TPI1 ACE PLXDC2 CFHR2 PON3 A2M PRDX2 MAN1A1 VWF SERPINC1 APCS S100A9 DPP4 SERPINA6 FGB FGG PRG4 PLTP PCYOX1 SELL FGA APOC1 GP1BA C6 ECM1 ALB IGFALS B2M TFRC SERPINA5 IGFBP3 ICAM2 IGF1 HGFAC

Column: DataSheet3.xls-Sheet8_summary_of_DGs_DP-Differential_genes_1
Caption: Click here for additional data file
Genes (528): SYT17 CD248 CLCF1 GFRA2 RUSC2 NCAM2 FOSB FLVCR2 ARHGEF10 DRC11 ZNF221 NEB TRMT13 CHMP3 TAS2R3 TICRR GDF9 FGF9 PFKFB3 CYSLTR2 RSPH9 KCNE3 IGIP ZNF696 BEND4 TKTL2 TOMM40L METTL13 TGM3 CFAP276 PDGFC ZNF572 MATN1 AASDH MYO3B ZNF583 TP73 WNT16 NAPRT NUAK2 ADORA2B EFCAB10 CIMAP2 CCDC74B CHRM4 EGR2 ABTB2 FBP1 USP44 NID1 KLRC2 CD177 KCTD1 FRMPD3 LDHD MFSD2A POMZP3 SEMA3G SULT1C4 KBTBD7 SPDYA SLC45A3 RNASE3 LEP SOWAHD ZNF780B PTX3 RIMBP3 MAFG COL4A3 ZNF470 RIMOC1 THNSL1 FCRL6 IGFBP7 ZNF2 HOXB4 SDR42E1 CDKN2D ISL2 DENND2D NLRP2 TMEM170B EGR3 ZNF772 NFKBIE BBS10 OSM PRUNE2 ANKEF1 GRPEL1 ASB12 PODN MYBPC2 RHOV TMEM51 GIN1 TNFRSF12A HES1 GPER1 PEAK3 PHLDA3 CHRFAM7A RNF17 CMKLR1 CHL1 TNFRSF19 IL4 CCR9 PROS1 GFPT2 HBM UNC5C ZNF175 TP63 ADGRG1 SLC47A1 PPP1R9A PRSS50 PCDHGB6 KLF10 AP3B2 RNASE1 PXDN PRTN3 TENT5B TMEM169 NOG HEY1 LONRF3 KLRD1 ZNF616 SH3RF1 MGLL PPP1R1B IRAK1BP1 NHSL3 THBS4 CREB3L3 FAM124B PAQR8 QNG1 MAFB SAMD14 RGS17 GLI1 MITF FGFR2 DTHD1 GRHL1 POLR1G FASLG RRP12 SLC7A3 IL1B HAMP ZNF132 CX3CR1 TRIB3 DIPK1B RAB20 EVPL PARS2 TIMP1 ARHGAP39 CAMK1 TXNDC2 GRINA CKB ZKSCAN4 PDE1B MCEMP1 AMN LURAP1 TSPEAR LGALS3 ZNF391 ZBTB12 ACKR3 CACNA2D2 MROH6 ZNF80 ZNF613 GVQW3 RNF152 ZNF442 GCSAM AJUBA ZNF727 SEMA6B PTGIR EPDR1 ZNF229 CHRNA2 LRIT3 ZFP37 NAB2 GAL3ST1 RASAL2 CLXN DAAM2 STAB1 KLF11 PRG2 CENPQ NAPSA DDX28 WASHC1 NFKBIA AQP10 ZNF208 IGFALS ZNF683 CETN3 KIF19 SLC25A4 PER1 OLFML3 ZNF502 SLAMF6 FUT4 DCLK2 ZNF425 PLTP AVPI1 LCN10 FBLN5 CTIF ASRGL1 MINPP1 SLC30A1 SLC16A2 TRPV3 CASQ1 FAM20C FBN1 TMEM176B HOXB3 RAB15 MEF2B SEMA3B BNIP1 GAS2L3 ENPP5 RUMY2 ZNF135 DGKK GAS6 GASK1B UGGT2 DCTN6 GPR25 RAPGEF3 ZNF322 TMEM176A ZNF667 DNASE2 RAPH1 CYP4F12 KANK1 SLPI DSC1 CRTAM UNC13A CLEC4G INPP5J MMACHC UPP1 SKOR1 WNT3 EMP1 RPP40 TIGD7 ZNF404 AIRE IL27 NUAK1 VIP MYL9 XKRX MOK BAIAP2L1 LRRC75B SPTSSB CD302 CXCL3 AHR ZNF257 FAM90A1 GATA2 S100B HCAR1 VIPR2 SPSB2 HECW2 RAB3A ISM1 LOXL1 MRM1 LBH RAB34 KCNK7 NRROS IQSEC2 GPR162 DEPDC7 LAMB3 ARMCX2 CAPG ZNF737 PI4K2A BTG2 KCNJ5 ZNF626 SPATA21 FOS CEP19 MN1 FCRL3 AFAP1L2 EPHB3 TAS2R4 SFTPD SDC4 NUP43 FIGN ZNF607 PDE4D ZNF594 NR4A3 ADAMTS1 DRAXIN MAST4 MUC8 PLIN2 SASH1 ETF1 KIRREL2 CATSPER1 CCL23 PRLR KLRC4-KLRK1 CCDC121 ROBO1 SIGLEC6 GIPR EDA RRAS ZNF28 ZNF780A LGALS2 RPS26 OMG PDZK1IP1 CRACDL PLCD3 ZFP3 SPRY1 SAMSN1 ZNF285 TRMT5 LOC102723996 LRRC32 PREPL DLG5 ZNF347 PDE6G HSD11B1 CST3 IL12A PSMA8 KIF5A AMACR C4orf50 CCIN CSMD1 GZMB CDK2AP1 LIPT2 STAC RNF222 PTGS2 SSPN LGALS1 ZNF501 GJB6 H2BC21 SGMS2 GADD45G TARP LRRN3 TM4SF19 ID1 OR6N1 ZNF527 PI3 ALDH1A2 ZNF283 PCDH1 MPV17L DNAJB5 HOXA1 CES1 ZSCAN23 C17orf113 TAGAP SCUBE3 ATP8A2 ITSN1 LOXL4 TBX6 DNAAF10 VAMP7 ZNF691 HSPH1 GLB1L2 NRCAM F13A1 C12orf60 CDHR1 MPZL1 SLC1A3 ZNF665 JPT2 SMAD6 AREG ZMAT4 SLX1B ADGRA2 PLPP3 ZNF547 IFT56 DES ZG16B HP KLRC1 HIC1 NEGR1 ADISSP BEGAIN HIF1A GRID1 SLFN5 SIRT4 ZNF471 ZNF385A ZNF234 ADARB2 GP1BB RMI1 CABP7 TDRD10 LOC102723475 CMYA5 H3C6 CDKN1A CCR5 KLK1 SLC16A13 PRKG2 UNC5B PDK4 ASGR2 JRKL HAP1 LHX4 PWP2 NUDT12 CDC42EP2 KIAA1671 ZNF181 ANKUB1 EPHA1 TET1 ZNF786 COL4A4 LPAR1 ZNF573 CDC42EP3 CD151 KLRK1 TTC16 GSTM4 GIMAP8 OR1J2 SGO2 PIM3 CUZD1 TBC1D3F TAMALIN ZKSCAN7 GADD45B PLAU CCDC148 CR2 ZNF296 LRIF1 SPHK1 MCRIP2 STEAP3 NHSL1 LRFN4 TMEM252 NAPEPLD PRSS57 PDE6H KIR2DL4 KIF18A TSPO H4C4 CD36 DHFR2 SPRY2 SLC35E4 PHOSPHO2 SEMG1 SAXO5 EGR1 GIMAP4 GPX1 IFT70A ZNF625 DMRTC2 HOMEZ MSH2 ZNF260 KLRC4 PEX39

Column: DataSheet3.xls-Sheet8_summary_of_DGs_DP-Differential_proteins_1
Caption: Click here for additional data file
Genes (41): ROBO4 CFH FGB VWF GSN IGLL1 ECM1 SELL MMRN2 SELENOP IGFALS ICAM2 ADAMTS13 IGFBP2 ITIH1 ALB PRDX2 GC GP1BA S100A9 IGF1 APMAP ACE APOD APOA1 SERPINC1 SERPINA5 B2M DSG2 APOF ADIPOQ COLEC11 IGFBP3 PLTP HGFAC APOA2 CRP SERPINA4 TFRC APOL1 EFEMP1

Column: DataSheet3.xls-sheet9_Muti-omics_network-PBS_Syndrome
Caption: Click here for additional data file
Genes (33): ALDH1A1 LGALS2 CCL2 PRTN3 PTGIR MGST1 CXCL3 LAP3 SLC7A3 SERPINC1 SLC1A3 ALOX15B CD36 FOS SLC1A7 PTGDS SLC7A8 CNR2 TPI1 CXCL9 LEP CXCL8 RNASE1 EGR1 AKR1C3 RETN NR4A2 NT5E P2RY14 SULT1A2 SLC16A2 PTGS2 ARG1

Column: DataSheet3.xls-sheet9_Muti-omics_network-Unnamed_3
Caption: Click here for additional data file
Genes (11): CXCL3 EGR1 CXCL9 CCL2 LEP ARG1 RETN NR4A2 CXCL8 FOS PTGS2

Column: DataSheet3.xls-sheet9_Muti-omics_network-NPBS_Syndrome
Caption: Click here for additional data file
Genes (64): SLC16A2 IGF1 CKB PTGIR SERPINC1 S100B SLC7A3 GFPT2 GAS6 VIP PTGS2 AIRE PER1 LPAR1 GIPR NAPEPLD HSD11B1 PPP1R1B CST3 TRMT5 GRINA SLC1A3 GPER1 MOK NEB ACE SLC47A1 APOD DNASE2 RNASE1 AASDH ALB CRP CFH RAB3A HIF1A LGALS3 ADORA2B LEP SPHK1 MGLL PRKG2 PRTN3 GSTM4 IL1B AHR VIPR2 LGALS1 EGR1 ADIPOQ RAPH1 CMKLR1 ACKR3 LGALS2 ID1 CYSLTR2 MITF ADAMTS13 CHRM4 FOS CES1 CXCL3 CD36 CAMK1

Column: DataSheet3.xls-sheet9_Muti-omics_network-Unnamed_9
Caption: Click here for additional data file
Genes (9): APOD IGF1 ACE ALB ADIPOQ SERPINC1 CFH ADAMTS13 CRP

Column: DataSheet3.xls-sheet9_Muti-omics_network-Unnamed_11
Caption: Click here for additional data file
Genes (14): EGR1 ALB LEP ADIPOQ IL1B IGF1 VIP CST3 PTGS2 HIF1A PRTN3 ACE CRP FOS
